Paper: PMC7536277
Source: Rummagene, which extracts columns of genes from supplementary tables. Genes are given as human symbols even where the study used another organism, and not in the table's order.

Column: fvets-07-536390.nxml--Genes
Caption: blv-miR-B1-5p and blv-miR-B4-5p, as involved in response to stress and immune system process pathways (**Table 2**)  Putative genes targeted in the host by blv-miR-B1-5p and blv-miR-B4-5p, identified as being involved in the response to stress and immune system processesHYOU1PAXIP1SH3RF3SLX4TLR9IRF2BP2PTK2B
Genes (9): AJAP1, AXIN1, AXIN2, C4A, CCNK, CD3E, CD74, FAM20C, ZFYVE26

Column: fvets-07-536390.nxml--Unnamed_3
Genes (6): COLEC12, EDAR, ERCC4, GAB3, GPS2, MADCAM1

Column: fvets-07-536390.nxml--Unnamed_4
Genes (7): HYOU1, IRF2BP2, PAXIP1, PTK2B, SH3RF3, SLX4, TLR9
